Paper: PMC8036885
Source: Rummagene, which extracts columns of genes from supplementary tables. Genes are given as human symbols even where the study used another organism, and not in the table's order.

Column: ijms-22-03587.nxml--Unnamed_0
Caption: of the selected immunological factors impacting the treatment of MM patients are summarized in **Table 1**  Prognostic value of selected immune system elements in multiple myeloma patientsPro-inflammatory interleukinsIL-2IL-6IL-15IL-17IL-18IL-32Anti-inflammatory interleukinsIL-10IL-22Tumour necrosis factor familyBAFFRANKGrowth factorsVEGFHGFPDGF-βAng-2InterferonChemokines
Genes (11): TNFSF13B IL18 IL2 HGF IL10 IL17A IL22 IL6 VEGFA TNFRSF11A IL15
